Paper: PMC4552870
Source: Rummagene, which extracts columns of genes from supplementary tables. Genes are given as human symbols even where the study used another organism, and not in the table's order.

Column: pone.0136927.s002.xlsx-Loci_affected_in_BC-gene_ID
Caption: total of 2,235 loci were significantly modulated after vaccination (q<0.05, Table 2, Fig 2, **S2 Table**)  Differentially expressed loci in response to vaccination in cows vaccinated prior to calving (BC).Gene_ID: official locus name or previously unknown locus (NA). LogFC: log fold change between expression levels prior and after vaccination. Significance threshold: q<0.05.(XLSX)  Click here for additional data file
Genes (1735): A2M, AASS, ABCA1, ABCA2, ABCA6, ABCD3, ABCE1, ABCG1, ABHD11, ABHD13, ABHD2, ABHD8, ACADM, ACAP2, ACOX1, ACP5, ACRBP, ACSL4, ACSL6, ACSS3, ACTL6B, ACTN4, ADAP2, ADCY7, ADD3, ADGRL1, ADNP, AFF4, AFTPH, AGL, AGPAT2, AGTRAP, AHCTF1, AHR, AKAP11, AKAP9, ALCAM, ALDH18A1, ALDH6A1, ALG14, ALKBH4, ALKBH7, AMPD3, AMPH, ANAPC11, ANAPC13, ANAPC4, ANKFY1, ANKRD12, ANKRD17, ANKRD44, ANO6, ANP32E, ANTKMT, AP1AR, AP2B1, AP2S1, APAF1, API5, APOBR, APPBP2, ARF5, ARFGEF1, ARFGEF2, ARHGAP11A, ARHGAP26, ARHGAP31, ARHGAP35, ARHGAP5, ARHGEF3, ARID1A, ARID1B, ARID2, ARID4A, ARID4B, ARID5B, ARL11, ARL2, ARMCX3, ARRDC4, ASAP1, ASMTL, ASXL2, ATAD1, ATAD5, ATE1, ATF7IP, ATG2A, ATOSA, ATOX1, ATP11C, ATP13A3, ATP1A1, ATP1B1, ATP2B1, ATP2C1, ATP5F1D, ATP5F1E, ATP5IF1, ATP5MC1, ATP5MC2, ATP5ME, ATP5MF, ATP5MG, ATP5PD, ATP5PF, ATP5PO, ATP6V0A2, ATP6V0B, ATP6V0E1, ATP6V1A, ATP6V1F, ATP8B2, ATP8B4, ATRX, ATXN3, AUP1, AURKAIP1, AVL9, AXL, AZIN1, B3GALT6, B3GAT3, B4GALT7, B9D2, BACH1, BAD, BAK1, BANF1, BATF, BATF3, BAZ1A, BAZ1B, BAZ2A, BCL2L15, BCL7C, BCL9L, BCLAF1, BCOR, BCS1L, BDP1, BID, BIRC3, BLOC1S1, BLOC1S2, BLOC1S6, BLTP3A, BLTP3B, BLVRB, BMPR2, BMS1, BNIP2, BOD1L1, BOLA2B, BPTF, BRD8, BRI3, BRK1, BROX, BRWD1, BRWD3, BTAF1, BTF3, BUD31, BZW1, C1QBP, C2CD5, CAB39, CACNA1D, CACYBP, CADPS2, CALCRL, CALD1, CAND1, CAPN2, CAPZA1, CARHSP1, CARMIL1, CARS2, CBLL1, CBX3, CBY1, CCAR1, CCDC124, CCDC146, CCDC167, CCDC88A, CCDC91, CCL5, CCNC, CCND3, CCNT2, CCP110, CCPG1, CCR2, CCR4, CCR5, CCR9, CCSER1, CD163, CD2, CD226, CD2AP, CD320, CD3D, CD3G, CD40, CD52, CD7, CD79A, CD79B, CD80, CD8B, CDC14A, CDC26, CDC27, CDC40, CDC50A, CDIPT, CDK14, CDK2AP2, CDK5, CEBPD, CEBPZ, CENPC, CENPE, CENPM, CENPU, CEP162, CEP170, CEP250, CEP350, CEP85L, CERS4, CERT1, CETN2, CETN3, CFAP97, CFD, CGGBP1, CHCHD1, CHCHD10, CHCHD2, CHD1, CHD4, CHD6, CHD7, CHD8, CHD9, CHID1, CHMP5, CHMP6, CIAO2B, CILK1, CINP, CISD3, CKAP5, CKS2, CLASP1, CLCN5, CLEC12A, CLEC17A, CLIC4, CLIC5, CLINT1, CLIP1, CLOCK, CLPX, CLTC, CMC1, CNOT6, CNOT6L, CNOT7, CNPY2, CNPY3, CNTRL, COA3, COA8, COMMD1, COMMD5, COMMD7, COMMD9, COPA, COPB1, COPB2, COPE, COPS2, COPS9, COQ4, COX17, COX4I1, COX5A, COX5B, COX6A1, COX6B1, COX6B2, COX7A2, COX8A, COXFA4, CPEB3, CPNE3, CPSF2, CPSF6, CPT1A, CPTP, CREB1, CREB3L2, CREB3L3, CREBBP, CREBZF, CRIP1, CRYBB1, CSF1R, CSKMT, CSPG4, CST3, CSTB, CSTF2T, CSTF3, CTCF, CTDNEP1, CTNNA1, CTNNB1, CTNNBIP1, CTR9, CTSH, CTXN1, CUEDC2, CUL4B, CUL5, CUTA, CWF19L2, CXCR6, CYB5R4, CYBA, CYC1, CYFIP1, CYFIP2, CYLD, CYP3A5, CYRIB, CYSLTR2, DAD1, DBNDD2, DCTN4, DCTPP1, DCUN1D1, DCUN1D4, DDA1, DDB1, DDIT3, DDIT4, DDT, DDX3X, DDX42, DDX46, DEK, DENND11, DENND1B, DENND4C, DENND5A, DENND5B, DERL2, DGAT2, DGCR6, DGUOK, DHX29, DHX36, DHX8, DHX9, DICER1, DIP2B, DIP2C, DIXDC1, DLAT, DLD, DLG1, DMXL1, DNAI2, DNAI7, DNAJB14, DNAJC10, DNAJC13, DNM1L, DNTTIP2, DOCK1, DOCK10, DOCK11, DOCK4, DOCK5, DOCK7, DOCK8, DPM2, DPM3, DPP8, DPYD, DPYSL2, DR1, DRAP1, DTYMK, DYNLL1, DYNLRB1, DYRK1A, EAF2, ECI1, ECSIT, ECT2, EDEM3, EDF1, EEA1, EEF1B2, EEF1D, EEF2K, EEIG2, EFEMP1, EGR1, EIF1AX, EIF2A, EIF2AK4, EIF3A, EIF3E, EIF3F, EIF3G, EIF3H, EIF3I, EIF3K, EIF4A2, EIF4E, EIF4EBP1, EIF4EBP3, EIF4G1, EIF4G2, EIF4G3, EIF5, EIF5A2, ELANE, ELF1, ELK3, ELK4, ELL2, ELMOD2, ELOB, EMC2, EMC6, EMC8, EMC9, EMID1, EML4, ENPP4, EPAS1, EPB41, EPB41L3, EPHA1, EPRS1, EPS15, ERAP2, ERBIN, ERC1, ERCC1, ERGIC2, ERGIC3, ERI3, ESCO1, ESCO2, ESYT1, ETAA1, ETF1, ETFB, ETNK1, ETS1, ETV2, EVA1B, EXOC1, EXOC4, EXOC5, EXOC6, EXOC8, EXOSC4, F2RL3, F5, FABP3, FADD, FAM111B, FAM117B, FAM120A, FAM13B, FAM178B, FAM20B, FAM3C, FAM91A1, FASTK, FAU, FBL, FBXL3, FBXO11, FBXO30, FBXO32, FCER1G, FCHO2, FEM1C, FGD4, FGD6, FGFR1OP2, FHIP2A, FIS1, FKBP14, FKBP15, FKBP4, FKBP8, FLII, FLNA, FLT3LG, FLVCR1, FMR1, FNBP1, FNDC3A, FNDC3B, FNIP1, FNIP2, FOS, FOSB, FOXJ3, FOXO3, FOXP3, FRAT2, FRMD4A, FTH1, FTL, FXYD1, FXYD4, FYB1, FYTTD1, FZD7, G3BP2, GABPA, GADD45GIP1, GALNT1, GALNT10, GAMT, GAPVD1, GART, GAS2L1, GATA3, GATAD2B, GATD1, GATM, GBE1, GBF1, GBP7, GCLC, GCNT3, GFER, GFPT1, GGNBP2, GHR, GLRX5, GLTP, GMFB, GMFG, GNB4, GNG11, GNG5, GNPTAB, GOLGA4, GOLGB1, GOLM2, GOPC, GPATCH8, GPBP1, GPCPD1, GPHN, GPR137, GPR160, GPX1, GPX3, GPX4, GRAP, GTF2A1, GTF2A2, GTF2H5, GTPBP10, GUCY1B1, GXYLT1, GYPC, H2AC19, H2AJ, H2AZ2, HAUS3, HBM, HBS1L, HCFC2, HDLBP, HEATR5A, HEATR5B, HECA, HECTD1, HEG1, HELZ, HERC1, HERC3, HERC4, HERC5, HERC6, HIF1A, HIGD2A, HINT2, HIP1, HIPK1, HIPK3, HIVEP2, HK1, HLA-DMB, HLF, HLTF, HMGA1, HMGN3, HNF4A, HNMT, HNRNPH2, HNRNPR, HOOK1, HOOK3, HPGDS, HPS3, HRAS, HS3ST1, HSBP1, HSD17B10, HSD17B12, HSDL2, HSPA13, HSPA2, HSPB1, HSPE1, HTATSF1, HYCC1, IARS1, IARS2, IBA57, IBTK, ID3, IDE, IFI27L2, IFI44, IFIT2, IFITM10, IFITM2, IFITM3, IFNAR1, IFRD2, IGF2R, IKZF3, IL13RA1, IL18R1, IL2RA, IMP3, IMPACT, INF2, INPP4B, INTS2, INTS6, IPMK, IPO7, IQGAP1, IQGAP2, IQSEC1, IREB2, ISCU, ITCH, ITGA4, ITGAV, ITGB1, ITGB3, ITK, ITPA, ITPR1, ITPR2, ITSN2, IVNS1ABP, IWS1, JAK1, JAK2, JMJD1C, JPT1, JTB, JUND, KAT6A, KAT6B, KCNA3, KCNQ4, KCTD12, KCTD3, KDM1B, KDM3A, KDM4C, KDM5A, KDM5B, KDM6A, KIF11, KIF20B, KIF2A, KIF5B, KLF10, KLF16, KLF2, KLF3, KLF6, KLF7, KLF9, KLHL2, KLHL24, KLHL28, KLHL5, KLHL9, KLRF1, KMT2E, KNL1, KPNA1, KPNA3, KPNA4, KPNB1, KRAS, KRR1, KRTCAP2, KTN1, LAMTOR1, LAMTOR2, LAMTOR5, LANCL1, LARP4, LBR, LGALS1, LGALS3, LGALSL, LIMA1, LIN7C, LMAN1, LMF1, LMNB1, LNPEP, LNX1, LPAR6, LPGAT1, LPL, LRBA, LRCH3, LRPPRC, LRRC40, LRRCC1, LRRFIP1, LRRK2, LSM2, LSM4, LSM6, LSM7, LST1, LTB, LTN1, LY6E, LY6G6C, LY86, LYRM4, LYRM7, LYSMD3, LYST, MAD2L2, MAF, MAF1, MAN1A1, MANBAL, MANF, MAP2, MAP3K1, MAP3K2, MAP3K5, MAP3K7, MAP4, MAP7D3, MAPK6, MARCHF1, MARCHF9, MASP2, MBLAC2, MBNL1, MBNL2, MBTD1, MCAT, MCM6, MCRIP2, MCTP2, MDM2, MED1, MED11, MED12L, MED13, MED13L, MED23, MED29, MED31, MEF2A, MEF2C, METTL14, MFN1, MGMT, MGST3, MICOS10, MICU2, MIEN1, MIER1, MIER3, MIF, MINDY3, MITF, MKI67, MLLT10, MMAB, MMP28, MMUT, MOB1A, MON2, MORC3, MPDU1, MPEG1, MPST, MPV17L2, MRE11, MREG, MRI1, MRPL1, MRPL11, MRPL14, MRPL16, MRPL2, MRPL20, MRPL21, MRPL23, MRPL27, MRPL34, MRPL36, MRPL39, MRPL41, MRPL45, MRPL52, MRPL54, MRPL58, MRPS12, MRPS14, MRPS17, MRPS18A, MRPS2, MRPS24, MRPS25, MRPS26, MRPS34, MRPS6, MSANTD4, MSH3, MSL2, MSN, MTDH, MTF1, MTFP1, MTHFD1L, MTMR4, MTMR6, MTOR, MTREX, MTSS1, MVB12A, MVD, MVK, MX2, MXD4, MYCBP2, MYH9, MYL9, MYO5A, MYOF, MZT1, MZT2B, N4BP2, N4BP2L1, NAA10, NAA15, NAA38, NAA50, NACA, NBAS, NBEA, NBN, NBR1, NCAPG, NCEH1, NCOA1, NCOA2, NCOA3, NCOA4, NCOA6, NCOA7, NCR3, NDUFA1, NDUFA11, NDUFA12, NDUFA13, NDUFA2, NDUFA3, NDUFA5, NDUFA7, NDUFAB1, NDUFB1, NDUFB10, NDUFB11, NDUFB6, NDUFB7, NDUFB8, NDUFB9, NDUFC1, NDUFC2, NDUFS5, NDUFS6, NDUFS7, NDUFS8, NDUFV2, NEDD8, NEDD9, NEK9, NENF, NF1, NFKB1, NFKBID, NFKBIZ, NFYB, NGDN, NHLRC2, NHP2, NIBAN1, NIN, NINJ1, NIPBL, NME1, NME2, NME3, NME4, NNT, NOL12, NOL8, NOP10, NOP16, NOP53, NOTCH2, NPAT, NR1D2, NR1H3, NR2C1, NR3C1, NRAS, NRGN, NRIP1, NRP1, NRP2, NSF, NSMCE1, NT5C3A, NTAN1, NTPCR, NUCLEOLIN, NUDT3, NUDT4, NUF2, NUMB, NUP133, NUP153, NUP98, NUTF2, NXT1, OAS1, OIP5, OPA1, OPHN1, ORC2, OSBPL11, OSBPL1A, OSBPL3, OST4, OSTC, OSTN, OXCT1, OXR1, PABIR2, PACS1, PAK2, PALS1, PAM16, PAN3, PAPSS2, PARK7, PARN, PARP1, PARP14, PARP4, PARP8, PAX5, PBRM1, PCBD1, PCBD2, PCGF5, PCGF6, PCM1, PCMTD1, PCMTD2, PDCD1, PDCD10, PDCD5, PDCD6IP, PDE4B, PDE4D, PDE8B, PDIK1L, PDK4, PDLIM5, PDS5A, PDS5B, PDZD11, PELI2, PFAS, PFDN2, PFDN5, PFDN6, PGLS, PHB1, PHF14, PHF2, PHF20, PHF3, PHIP, PHKB, PHPT1, PHTF2, PIK3C2A, PIK3CA, PIK3CB, PIK3CD, PIK3CG, PIM3, PIN1, PJA2, PLA2G4A, PLAC8, PLEKHA1, PLP2, PLPP7, PLRG1, PNISR, PNKD, PNPLA2, POLA1, POLQ, POLR1D, POLR2A, POLR2F, POLR2G, POLR2H, POLR2I, POLR2J, POLR2L, POLR3K, POM121, POP5, POP7, POT1, PPDPF, PPFIA1, PPIA, PPIB, PPIP5K2, PPM1F, PPP1CB, PPP1R12A, PPP1R15B, PPP1R1B, PPP1R2, PPP2R3A, PPP2R3C, PPP3CA, PPP4R2, PPP4R3B, PPTC7, PRADC1, PRDM1, PRDX1, PRDX2, PRDX5, PRELID1, PREX1, PRKAA1, PRKAB2, PRKD3, PRMT1, PRPF38B, PRPF8, PRR5, PRRC2C, PRSS2, PSENEN, PSIP1, PSMA5, PSMA6, PSMA7, PSMB1, PSMB10, PSMB3, PSMB4, PSMB5, PSMB6, PSMB9, PSMC6, PSME4, PSMG1, PSMG2, PSMG3, PSMG4, PSPC1, PTAR1, PTBP2, PTEN, PTGER2, PTGFRN, PTMS, PTP4A2, PTPMT1, PTPN12, PTPN18, PTPN22, PTPN4, PTPRCAP, PTPRF, PUM1, PUM2, PVRIG, PXN, PYCARD, PYCR3, PYGM, QDPR, QKI, QSER1, RAB11FIP1, RAB27A, RAB27B, RAB3GAP2, RAB6A, RAB8B, RABAC1, RABGGTB, RAD21, RAD50, RAET1G, RAF1, RALGAPB, RALGPS2, RAMP2, RANBP1, RANBP2, RANBP6, RAP2A, RAPGEF6, RASA1, RASA2, RASGRP1, RASGRP3, RASSF2, RASSF3, RB1, RB1CC1, RBBP6, RBBP8, RBL1, RBL2, RBM26, RBM27, RBM38, RBM47, RBM7, RBX1, RC3H1, RC3H2, RCOR2, RD3, RDX, RECQL, RER1, REST, REV3L, REXO2, RFX2, RFX7, RGS18, RICTOR, RIGI, RIOK3, RIPOR2, RIT1, RLIM, RMI1, RMND5A, RNASEH2C, RNASEK, RNF111, RNF125, RNF126, RNF144A, RNF168, RNF181, RNF187, RNF19A, RNFT1, RNGTT, RNMT, RO60, ROCK2, ROMO1, RORA, RPAP3, RPF1, RPH3A, RPL10, RPL10A, RPL12, RPL13, RPL13A, RPL14, RPL15, RPL17, RPL18, RPL18A, RPL19, RPL21, RPL23A, RPL24, RPL26L1, RPL27, RPL27A, RPL28, RPL29, RPL30, RPL31, RPL32, RPL34, RPL35, RPL36, RPL36AL, RPL37, RPL37A, RPL38, RPL39, RPL8, RPL9, RPLP1, RPLP2, RPP30, RPS10, RPS11, RPS12, RPS13, RPS14, RPS15, RPS15A, RPS16, RPS18, RPS19, RPS19BP1, RPS2, RPS20, RPS21, RPS23, RPS25, RPS26, RPS27, RPS27L, RPS28, RPS29, RPS3, RPS3A, RPS4X, RPS4Y1, RPS5, RPS6, RPS6KA3, RPS6KA6, RPS8, RPS9, RRAS, RSBN1, RSBN1L, RSF1, RSL24D1, RUNX2, RYBP, S100A10, SAMD4A, SAMD9, SAMHD1, SAMSN1, SAP130, SAR1B, SASS6, SATB1, SAXO4, SBNO1, SCAF11, SCAF4, SCAND1, SCFD1, SCFD2, SCIN, SCNM1, SCOC, SCP2, SCYL2, SDCCAG8, SDHAF1, SDHAF2, SDHB, SEC23A, SEC24A, SEC24B, SEC24D, SEC31A, SEC61B, SEC61G, SEC62, SEC63, SEL1L, SELENOM, SELENOO, SELENOW, SEMA3C, SEMA4D, SENP5, SENP6, SERAC1, SERF2, SERGEF, SERINC1, SERINC2, SERP1, SERPINB2, SERPINE1, SERTAD1, SETD2, SF3B1, SF3B5, SFMBT1, SFXN1, SGK3, SH3BGRL, SHISA8, SHISAL2B, SHPRH, SIKE1, SIPA1L1, SIRPB2, SIVA1, SKAP2, SKIC3, SKIL, SLC12A2, SLC12A6, SLC15A4, SLC16A12, SLC25A1, SLC25A29, SLC25A36, SLC25A39, SLC25A46, SLC30A1, SLC30A7, SLC31A1, SLC39A13, SLC39A6, SLC40A1, SLC45A3, SLC4A5, SLC4A7, SLC66A2, SLC6A4, SLC8A1, SLIRP, SLTM, SLU7, SLX1A, SLX9, SMAD5, SMAGP, SMARCA2, SMARCA5, SMARCC1, SMC2, SMC3, SMC4, SMC5, SMCHD1, SND1, SNRK, SNRNP200, SNRNP25, SNRPB2, SNRPC, SNRPD2, SNRPD3, SNU13, SNX10, SNX13, SNX14, SNX2, SNX29, SNX4, SNX8, SOCS4, SOCS5, SOD1, SON, SORL1, SOS2, SOWAHD, SP100, SP4, SPAG9, SPCS1, SPDEF, SPECC1, SPIB, SPOPL, SPPL2A, SPTBN1, SPTY2D1, SRBD1, SRGN, SRP14, SRP72, SRSF11, SRSF7, SS18L2, SSNA1, SSR2, SSR4, SSX2IP, ST3GAL3, ST8SIA4, STAG1, STAG2, STARD13, STARD9, STAT2, STAT5B, STK10, STK17B, STK26, STK38L, STK4, STMN1, STOML2, STRBP, STRN3, STT3B, STX7, STX8, STXBP3, STXBP5, SUB1, SULT6B1, SUMO2, SUPT16H, SUPT4H1, SUPT6H, SUSD3, SUZ12, SYCP2, SYNCRIP, SYNE1, SYNGR2, SYNPO2, TAB2, TAB3, TAF1, TAF2, TAF7, TAOK3, TASOR, TAX1BP1, TAX1BP3, TBC1D15, TBC1D23, TBC1D9, TBCA, TBCB, TBL1XR1, TCERG1, TCF12, TCF4, TCF7L2, TCOF1, TCTA, TDG, TDRD7, TENT2, TENT4B, TENT5C, TERT, TET2, TEX264, TFAM, TGFA, TGFBR1, TGM2, THAP12, THAP7, THBS1, THOC2, THRAP3, THUMPD1, THYN1, TIMM17B, TIMP2, TIPARP, TIPE2, TLN1, TLR8, TM9SF3, TMA7, TMED3, TMED5, TMEM101, TMEM106B, TMEM11, TMEM131, TMEM141, TMEM147, TMEM14C, TMEM156, TMEM160, TMEM167A, TMEM168, TMEM203, TMEM204, TMEM219, TMEM278, TMEM33, TMEM50B, TMEM87B, TMEM9, TMF1, TMOD3, TMPO, TMSB10, TMSB4X, TMUB1, TMX3, TNFRSF13C, TNIK, TNKS2, TNS3, TOMM6, TOMM7, TOP1, TOP2B, TOPBP1, TOPORS, TOR1AIP1, TPGS1, TPP2, TPPP3, TPR, TPRG1L, TPRN, TPT1, TRAM2, TRAPPC1, TRAPPC11, TRAPPC4, TRAPPC5, TRAPPC8, TREM1, TRIM2, TRIM23, TRIM33, TRIM37, TRIP11, TRIP12, TRMT112, TRMT13, TRMT1L, TRPM6, TRPS1, TSC22D4, TSPAN4, TSPO, TSPYL1, TSR1, TUBB1, TWF1, TXN2, TXNDC9, TYROBP, UBA52, UBA6, UBALD1, UBALD2, UBE2E2, UBE2G2, UBE2J2, UBE2L3, UBE2L6, UBE2M, UBE2Q2, UBE2S, UBE2W, UBE3A, UBL3, UBL4A, UBL5, UBQLN1, UBR5, UBTD1, UEVLD, UFL1, UFSP1, UGCG, UGGT1, UHMK1, ULK4, UNC13B, UPF2, UQCR10, UQCR11, UQCRFS1, UQCRH, URM1, UROC1, USO1, USP1, USP15, USP25, USP32, USP33, USP34, USP38, USP45, USP8, UTRN, UXT, VAMP8, VAV3, VCL, VCP, VCPIP1, VEGFA, VEGFB, VLDLR, VPREB3, VPS13C, VPS25, VPS26A, VPS50, VPS54, VSIG4, VSTM2L, VWF, WAPL, WARS1, WASHC4, WASHC5, WDFY3, WDR26, WDR33, WDR36, WDR83OS, WNK1, WNK2, XDH, XIAP, XPNPEP2, XPO1, XRN1, XRN2, YIF1A, YIF1B, YLPM1, YPEL3, YTHDC2, YTHDF2, YTHDF3, ZACN, ZBTB1, ZBTB33, ZBTB38, ZBTB42, ZBTB44, ZC3H13, ZC3H7A, ZCCHC10, ZDHHC12, ZDHHC2, ZDHHC20, ZDHHC24, ZEB1, ZEB2, ZFP36, ZFTRAF1, ZFX, ZFYVE16, ZHX1, ZMAT5, ZMYM6, ZNF148, ZNF280D, ZNF292, ZNF467, ZNF518A, ZNF524, ZNF569, ZNF570, ZNF609, ZNF614, ZNF638, ZNF644, ZNF652, ZNF771, ZNFX1, ZNHIT1, ZNHIT2, ZNRF1, ZP3, ZRANB2, ZSCAN29

Column: pone.0136927.s003.xlsx-Loci_affected_in_both_groups-gene_ID
Caption: comprised a total of 47 loci (q<0.05, Table 2). This common set of genes (**S3 Table**)  Differentially expressed loci in response to vaccination in both cow groups (overlap AC+BC).Gene_ID: official locus name or previously unknown locus (NA). LogFC: log fold change between expression levels prior to and after vaccination provided for cow groups AC and BC respectively. Significance threshold: q<0.05.(XLSX)  Click here for additional data file
Genes (26): ANP32E, ATP5IF1, DR1, ENPP4, GATA3, GHR, GPR160, HBM, HEG1, HPGDS, IL18R1, IMPACT, LPAR6, MX2, NRP1, OAS1, PLEKHA1, RAET1G, RBM27, RNF125, RPH3A, RPS29, SEPTIN11, SLC45A3, UGCG, WNK2

Column: pone.0136927.s001.xlsx-Loci_affected_in_AC-gene_ID
Caption: expressed loci in the AC cows vaccinated after calving (q<0.05, Table 2, Fig 2, **S1 Table**)  Differentially expressed loci in response to vaccination in cows vaccinated after calving (AC).Gene_ID: official locus name or previously unknown locus (NA). LogFC: log fold change between expression levels prior and after vaccination. Significance threshold: q<0.05.(XLSX)  Click here for additional data file
Genes (111): ACTA2, ADORA3, ALAS2, ALKBH1, ALPK3, ANP32E, AQP1, ARG1, ARL6IP1, ASB2, ATP5IF1, BLZF1, BMP6, C1QA, C1QB, C1QC, CA2, CCDC85C, CCR8, CD274, CD300LB, CD33, CD59, CDK5RAP2, CEBPD, CEBPE, CELA2A, CHAC2, CLIC2, CMTR2, CRTAC1, DR1, DUSP4, ENPP4, ESM1, FARP1, FCRL6, GADD45G, GATA3, GHR, GOLT1A, GPR160, GPR68, GYPB, GZMA, HBB, HBM, HEG1, HEMGN, HES4, HOMER1, HPGDS, HRH4, IL18R1, IL33R, IL7R, IL9R, IMPACT, L1CAM, LMNA, LPAR6, LPCAT2, LRP12, MCC, MSMB, MX2, MYL3, MYO1D, NDST3, NECAB2, NRP1, OAS1, OGN, OLFM4, PDLIM5, PGM5, PILRA, PIP5K1B, PLEKHA1, PRDM16, PSMA3, PTGDR2, PTH1R, RAET1G, RBM27, RBX1, REEP1, RNF125, RPH3A, RPS29, RSAD2, S100A13, SDSL, SEMA3G, SH2D1B, SLC25A16, SLC45A3, SLC4A1, SMPD3, SOCS2, SPATA13, SV2B, TBX19, TPPP, TRIM10, UGCG, VWCE, WNK2, ZBTB16, ZFYVE28, ZNF821
